Paper: PMC4569615
Source: Rummagene, which extracts columns of genes from supplementary tables. Genes are given as human symbols even where the study used another organism, and not in the table's order.

Column: 13205_2014_Article_267.nxml--Cytoband
Caption: These variants were then annotated against dbSNP and COSMIC databases. 19**4**  Details of cancer driver variants (present in COSMIC and novel functionally damaging) in habitual and non-habitual samplep16.3MAPK8THBS1PTPRTIntronic; ExonicTP53SETD2ATRIL7RPKHD1SYNE1MLL3PTPRDCDKN2AKAT6Bq25.2NCOA4CYP2C19RNF213KITATMExonicGATA2DSTRET
Genes (21): ATM ATR CDKN2A CYP2C19 DST GATA2 IL7R KAT6B KIT KMT2C MAPK8 NCOA4 PKHD1 PTPRD PTPRT RET RNF213 SETD2 SYNE1 THBS1 TP53

Column: 13205_2014_267_MOESM1_ESM.xlsx-WoH-Gene_Symbol
Caption: Supplementary material 1 (XLSX 48 kb)
Genes (115): ADAMTS20 AKAP9 ALK APC ATM ATR AURKA AURKB BCL9 BCR BIRC5 BRIP1 BUB1B CBL CCND1 CDH11 CDH20 CDH5 CDKN2A CHEK1 CMPK1 CRBN CSF1R CSMD3 CYP2C19 DCC DEK DICER1 DPYD DST EPHA7 ERBB2 ERCC2 ERCC4 ERG ETV1 FANCA FANCD2 FGFR3 FGFR4 FLT3 FN1 FZR1 GATA2 GNAS GRM8 HLF HNF1A HSP90AA1 IKBKE IL7R IRS2 ITGA9 ITGB2 ITGB3 JAK3 KAT6A KAT6B KIT KMT2C KNL1 LIFR LTF MBD1 MDM4 MTR MTRR MUTYH MYC MYCL NCOA4 NIN NLRP1 NUMA1 NUP214 PARP1 PAX3 PDE4DIP PIK3CG PKHD1 PLEKHG5 PML PMS2 PRDM1 PTPRD PTPRT RAD50 RECQL4 RET RNASEL RNF213 RPS6KA2 SETD2 SF3B1 SGK1 STK36 SUFU SYNE1 TAF1L TCF7L1 TET1 TET2 THBS1 TLR4 TNFRSF14 TNK2 TP53 TRIM33 TSC2 TSHR WRN WT1 XPA XPC XRCC2

Column: 13205_2014_267_MOESM1_ESM.xlsx-WH-Gene_Symbol
Caption: Supplementary material 1 (XLSX 48 kb)
Genes (107): ABL2 ADAMTS20 AFF3 AKAP9 ALK ARID2 ASXL1 ATR AURKA AURKB BCR BIRC5 BLM CCND1 CDH11 CDH20 CDH5 CDKN2A CHEK1 CMPK1 CYP2C19 CYP2D6 DCC DICER1 DPYD DST EGFR EML4 EP300 EPHA3 ERBB2 ERCC2 ERCC4 ERG ESR1 ETV1 EZH2 FANCA FANCD2 FGFR3 FGFR4 FLT3 FLT4 FZR1 GATA3 GRM8 HLF HNF1A HSP90AA1 IL7R ITGA10 ITGB2 JAK1 KAT6A KAT6B KMT2C KNL1 LTF MAPK8 MTR MTRR MYH11 MYH9 NCOA4 NF2 NIN NLRP1 NOTCH1 NOTCH2 NOTCH4 NSD1 NUMA1 NUP214 PARP1 PAX3 PDE4DIP PDGFRA PKHD1 PLCG1 PLEKHG5 PML PMS2 PTCH1 PTPRD PTPRT RAD50 RECQL4 RNASEL RNF213 ROS1 RPS6KA2 SAMD9 SETD2 SUFU SYNE1 TAF1L TBX22 TET1 THBS1 TP53 TRIM33 TRIP11 TSHR WRN XPA XPC XRCC2
